Paper: PMC10761121
Source: Rummagene, which extracts columns of genes from supplementary tables. Genes are given as human symbols even where the study used another organism, and not in the table's order.

Column: KRNB_21_2289707.nxml--Human_homolog
Caption: information on the human homologs, the type of alternative splicing event, and the function (**Table 1**)  Top 20 alternatively spliced genes between N2 (wildtype) and CCAR-1 null (SDW040) wormsMACF1TRRAPNUAK1RPS6KA1L1CAMKIAA1881NAA60ENSP00000385700APCAPLP1HSpTB1ENSP00000396900HOOK1TFPIRPTORECT2TIMELESS
Genes (14): APC APLP1 ECT2 HOOK1 L1CAM MACF1 NAA60 NUAK1 PLIN4 RPS6KA1 RPTOR TFPI TIMELESS TRRAP
